Paper: PMC9530905
Gene lists read by software from the paper's tables and supplementary files (Rummagene). Names were converted to human gene symbols, whatever the organism studied; row order is not kept.

Column: Table_2.docx-0-Unnamed_0
Caption: determine the relative expression of the s key mRNAs. The primers are listed in **Supplementary Table S2**  Click here for additional data file
Genes (6): ERP29, GAPDH, GRN, KPNA3, MVP, NFYB
